Paper: PMC12286775
Source: Rummagene, which extracts columns of genes from supplementary tables. Genes are given as human symbols even where the study used another organism, and not in the table's order.

Column: gaaf031.nxml-Table_1-Target
Genes (13): FOXM1 ARNT FLI1 PRDM1 CEBPB NR2F2 LMX1B TBX2 EPAS1 TEAD4 TBX3 TFAP2A GAPDH

Column: gaaf031.nxml-Table_2-Gene_name
Genes (9): TBX3 FLI1 ETS1 TBX2 EPAS1 LMX1B CEBPB GATA4 TEAD4

Column: gaaf031.nxml-Table_3-Gene_name
Genes (9): FLI1 PRDM1 ERF TFAP2A FOXM1 NR2F2 TEAD4 CEBPB ARNT
